Gene lists read by software from the paper's tables and supplementary files (Rummagene). Names were converted to human gene symbols, whatever the organism studied; row order is not kept.

Genes (12): ADH1C, COMP, HOXA3, HUNK, LY6G6D, MT1H, OXGR1, S100A8, SLC3A1, SMAD9, TFF1, TNFSF9
Column: ncomms15657-s5.xlsx-Sadanandam_et_al-Unnamed_6
Caption: Supplementary Data 4Sadanandam et al. signature

Genes (98): ADAMTS12, ADORA2B, ADTRP, AGPAT5, AKAP12, ALYREF, AMOTL1, ASPHD2, ASPN, ASS1, C1QBP, CASP1, CCL20, CCL28, CD79A, CLDN11, CLEC11A, CLIC4, CNOT7, COL10A1, COL5A1, COMP, CXCL13, CXCL8, CYP1B1, DACT1, DCBLD2, DUOX2, FBN1, FLT1, FN1, FNDC1, HIP1, HLA-C, HMCN1, IGFBP7, IGL, INHBA, IRF1, ITGB1, ITGB5, ITGBL1, JCHAIN, KBTBD11, KCNAB1, KCNE4, KLC1, KLF4, LEPR, LRATD1, LRRC17, LTBP3, MBNL2, ME2, MLLT11, MOB3B, MPDU1, MSR1, NAT1, NOTCH3, NPR3, NRARP, NRP2, NUAK1, OLFML2B, OLR1, PBK, PDGFC, PGCKA1, PIGR, POSTN, POU2AF1, PRELP, PRKAB2, PSMB10, PSMB8, PSMB9, PTK2B, RASSF8, SELENBP1, SPARC, SPP1, STON1, TGFB3, THBS2, TIE1, TIMP3, TMCC1, TNFRSF17, TRIM15, UACA, VAT1, VCAN, VKORC1, WWTR1, ZFHX3, ZNF117, ZNF532
Column: ncomms15657-s4.xlsx-Jorissen_et_al-Jorissen_et_al; ncomms15657-s4.xlsx-Jorissen_et_al-Unnamed_2
Caption: Supplementary Data 3Jorissen et al. signature

Genes (96): ADAMTS12, ADORA2B, ADTRP, AGPAT5, AKAP12, ALYREF, AMOTL1, ASPHD2, ASPN, ASS1, C1QBP, CASP1, CCL20, CCL28, CD79A, CLDN11, CLEC11A, CLIC4, CNOT7, COL10A1, COL5A1, CXCL13, CXCL8, CYP1B1, DACT1, DCBLD2, DUOX2, FBN1, FN1, FNDC1, HIP1, HLA-C, HMCN1, IGFBP7, IGL, INHBA, IRF1, ITGB1, ITGB5, ITGBL1, JCHAIN, KBTBD11, KCNAB1, KCNE4, KLC1, KLF4, LEPR, LRATD1, LRRC17, LTBP3, MBNL2, ME2, MLLT11, MOB3B, MPDU1, MSR1, NAT1, NOTCH3, NPR3, NRARP, NRP2, NUAK1, OLFML2B, OLR1, PBK, PDGFC, PGCKA1, PIGR, POSTN, POU2AF1, PRELP, PRKAB2, PSMB10, PSMB8, PSMB9, PTK2B, RASSF8, SELENBP1, SPARC, SPP1, STON1, TGFB3, THBS2, TIE1, TIMP3, TMCC1, TNFRSF17, TRIM15, UACA, VAT1, VCAN, VKORC1, WWTR1, ZFHX3, ZNF117, ZNF532
Column: ncomms15657-s4.xlsx-Jorissen_et_al-Unnamed_4
Caption: Supplementary Data 3Jorissen et al. signature

Genes (30): ABCA9, ABI3BP, C7, CASQ2, CILP, CILP2, CXCL1, CXCL5, CXCL8, FABP4, HCAR3, HSPB6, IGF1, IL1B, LCN1, LONRF2, MGP, MMP1, MMP3, MYOM1, PTGIS, REG1A, SFRP1, SFRP2, SLIT3, SYNPO2, TGFB3, WNT5A, WT1, ZBTB16
Column: ncomms15657-s2.xlsx-30_Gene-Dunne_and_McArt_et_al
Caption: Supplementary Data 130 gene signature

Genes (30): ABCA9, ABI3BP, C7, CASQ2, CILP, CILP2, CXCL1, CXCL5, CXCL8, FABP4, HCAR3, HSPB6, IGF1, IL1B, LCN2, LONRF2, MGP, MMP1, MMP3, MYOM1, PTGIS, REG1A, SFRP1, SFRP2, SLIT3, SYNPO2, TGFB3, WNT5A, WT1, ZBTB16
Column: ncomms15657-s2.xlsx-30_Gene-Unnamed_2; ncomms15657-s2.xlsx-30_Gene-Unnamed_4
Caption: Supplementary Data 130 gene signature

Genes (60): ACOX1, AIFM3, AMACR, APCDD1, AQP5, ARID3A, CBFA2T2, CD55, CDX2, CFTR, CRIP1, CTSE, CTTNBP2, DDC, DESI1, DUSP4, FSCN1, GGH, GPR15LG, HOXD3, HSF5, IRX3, KLK10, MLPH, MTCL1, MYRF, OSBP2, OSER1, PHYH, PIK3AP1, PIWIL1, PLCB4, PLK2, PLLP, PPP1R14C, PPP1R14D, PTPRD, PTPRO, RASSF6, RBBP8, RBM8A, REG4, RNF43, RSBN1L, RUBCNL, S100A16, SATB2, SERPINB5, SLC25A37, SOX8, SPINK1, TM4SF4, TNNC2, TPK1, TRNP1, TSPAN6, VAV3, ZIC2, ZNF141, ZSWIM1
Column: ncomms15657-s8.xlsx-Popovici_et_al-Popovici_et_al; ncomms15657-s8.xlsx-Popovici_et_al-Unnamed_2; ncomms15657-s8.xlsx-Popovici_et_al-Unnamed_4; ncomms15657-s7.xlsx-Popovici_et_al-Popovici_et_al; ncomms15657-s7.xlsx-Popovici_et_al-Unnamed_2; and 1 more
Caption: Supplementary Data 7Colorectal intrinsic signature (CRIS) signature

Genes (27): APOC1, ATF2, BIRC2, CCNF, CREBRF, DACT1, FBXO4, GSPT1, HCFC1, HEYL, IGSF3, INSIG2, IRAK3, LARS2, MRPL37, NRG2, POLE2, SEC62, SERINC1, SPP1, STX7, SUCO, THRAP3, TMX1, TNPO1, TNXB, ZNF683
Column: ncomms15657-s3.xlsx-Eschrich_et_al-Eschrich_et_al; ncomms15657-s3.xlsx-Eschrich_et_al-Unnamed_2
Caption: Supplementary Data 2Eschrich et al. signature

Genes (25): APOC1, ATF2, BIRC2, CCNF, CREBRF, DACT1, FBXO4, GSPT1, HCFC1, HEYL, IGSF3, INSIG2, LARS2, MRPL37, POLE2, SEC62, SERINC1, SPP1, STX7, SUCO, THRAP3, TMX1, TNPO1, TNXB, ZNF683
Column: ncomms15657-s3.xlsx-Eschrich_et_al-Unnamed_4
Caption: Supplementary Data 2Eschrich et al. signature

Genes (519): ACTN4, ADAM28, ADIPOR2, AGO2, ANGPTL6, ANKS4B, ANP32A, ANXA4, AOPEP, APBB2, APOE, APOL1, APOL2, APOL6, ARCN1, ARHGAP12, ARHGAP26, ARHGAP4, ARHGAP8, ARHGEF1, ARHGEF2, ARL17A, ARL17B, ARRB2, ARRDC3, ARSD, ARSL, ASPH, ATL2, ATP2B4, ATP2C2, ATP5MC1, ATP6V0A1, AXIN2, B3GNT3, B4GALT5, BBS4, BCL9L, BICD1, BIRC6, BLCAP, BMP2, BMPR1A, BTBD3, BUB3, C1orf21, CACFD1, CALM3, CAMK1D, CAPN12, CAPS, CCN2, CCND2, CCSER1, CD177, CD200, CD93, CDC42BPG, CDC42SE2, CDHR1, CDK11A, CDK11B, CDK12, CDS2, CEACAM5, CEACAM6, CEP120, CEP152, CFB, CFTR, CHAF1A, CHD2, CHD3, CHID1, CLCF1, CLCN2, CLDN2, CLPTM1L, COL12A1, COMMD10, CORO1C, CPEB2, CPNE7, CREBL2, CSNK1A1, CTBP2, CTSD, CUL9, CXCL9, CYFIP2, CYP1B1, CYP3A5, DBT, DCLRE1C, DDX17, DDX27, DDX39B, DECR1, DEDD, DELE1, DESI1, DGAT1, DHRS11, DHX34, DLG3, DLG5, DNAH2, DNAJC10, DNAJC16, DOK3, DOT1L, DSP, DUOXA2, DYNC1H1, ECE1, EEA1, EEF2K, EFNA3, EFR3A, EGFR, EHBP1L1, EIF2S2, EIF3K, EIF4G3, ELOA, ELOVL5, EME2, EML2, EPHB4, ERF, ETNK1, EVPL, EWSR1, FA2H, FAM184B, FAM222B, FANCD2, FAT1, FBXO45, FCGBP, FGFBP1, FKBP10, FKBP8, FLCN, FLNB, FLT1, FNDC3B, FNIP1, FOXO3, FOXP4, FOXRED2, FRAT2, FRYL, FZR1, G3BP2, GABARAP, GALNT4, GALNT5, GBP1, GCC2, GFPT1, GGCX, GLB1, GLUL, GMDS, GNL1, GOLGA2, GOSR1, GPRC5A, GPT2, GRB7, GREM1, GRHL2, GRIN2D, GSTO2, GTF2F1, GTSE1, GUF1, H2AC14, H2AC19, H4C11, H4C12, HCN3, HELZ, HIF1A, HIP1R, HMGB1, HMGB3, HNRNPL, HOXB3, HOXB8, HSCB, HSPD1, ICAM1, ID2, IFIT3, IGF1, IGF2, IGF2R, IGFBP2, IGLL5, IL17RC, IL32, INO80, INPP4B, INSR, IQSEC1, IREB2, IRF6, ITGA6, ITPRID2, JUN, KANK1, KCNE3, KCNK1, KDELR3, KIAA0319L, KIAA1217, KIF21A, KIF24, KIFC2, KLF6, KLRC1, KLRC2, KRT17, KRT18, LARP1, LARP4B, LCN12, LCP1, LILRB2, LIMK2, LMNTD2, LMTK2, LRCH1, LRRC1, LRRC37A, LRRC37A2, LRRC37B, LRRC59, LRRFIP2, LYPLA1, MACC1, MACF1, MACROD1, MAPK1IP1L, MAST2, MAVS, MCUR1, MED1, MED12, MED28, MEF2A, MEX3A, MICA, MLPH, MMP1, MMP25, MORC3, MRPL23, MRPL52, MRPS10, MSX1, MTA2, MTRES1, MUC2, MUC3A, MUC6, MYO10, MYO1E, NAA50, NBN, NCAPD2, NCOR1, NDRG2, NDUFA13, NDUFAF6, NET1, NFIX, NHLRC3, NMD3, NOL8, NOTCH2, NPIPB15, NPIPB3, NR3C2, NR6A1, NRN1, NSD2, NSD3, NSRP1, NT5E, NUMB, NUP50, OAF, ODR4, OGA, OLFM4, OS9, OSBP, OXSR1, P2RY2, P4HB, PABPN1, PAG1, PARP14, PARP6, PCLO, PDPN, PEA15, PER1, PEX5, PHF21A, PHF3, PHLDA1, PICK1, PIGR, PKM, PLBD2, PLEKHG3, PLK4, PLXNA3, PLXNB2, PML, PNMA2, POLR2A, POLR2F, POLR3A, POSTN, PPARA, PPDPF, PPFIBP1, PPIF, PPP1R14C, PPP1R21, PPP2R2D, PPP3CA, PPP6R2, PRKAR2A, PRKDC, PRPF40A, PRPF8, PTBP3, PTK2, PTP4A1, PVR, QPRT, RAB11A, RABGAP1, RABIF, RALBP1, RAPH1, RASA1, RBBP4, RBM19, RBM47, RBM4B, RCL1, RERE, RGPD3, RGPD4, RGPD5, RHBDD1, RHOJ, RHOQ, RHOV, RMND5A, RNF123, RNF145, RNF213, RNF39, RNF43, RNF44, ROBO1, RSRC1, RTEL1, RUNX1, SACK1G, SAMD4B, SATB2, SCD, SCRN2, SDC4, SELENOP, SERPINE1, SESN2, SETMAR, SH3D19, SH3GLB1, SIGMAR1, SIK3, SINHCAF, SIPA1L3, SIRAL1, SLA, SLC11A2, SLC20A2, SLC26A6, SLC2A14, SLC2A3, SLC30A7, SLC35G4, SLC37A1, SLC39A14, SLC39A7, SLC6A6, SLCO4A1, SLK, SMARCA4, SMARCC1, SMARCD1, SMC4, SMC5, SMTN, SMURF1, SMURF2, SNAPC3, SND1, SNRPN, SNTB2, SNURF, SOD2, SORD, SP100, SPDYE2, SRGAP1, SSR1, SSR3, ST7L, STAT1, SULT1C2, SULT2B1, SVIL, SZT2, TAF15, TAOK2, TAPBP, TAX1BP1, TBK1, TBL1XR1, TCEAL4, TCF7L2, TCOF1, TEAD3, TEX10, TFAM, TFRC, THBD, THRA, TIA1, TICAM2, TICRR, TIMM22, TJP2, TLCD2, TLE5, TMED7, TMED7-TICAM2, TMEM184A, TMEM53, TMEM87A, TMEM97, TMPRSS4, TNFAIP8, TNFRSF10A, TNFRSF6B, TNIK, TNPO1, TNPO3, TNS1, TOM1L2, TPBG, TRABD2A, TRAPPC11, TRAPPC6A, TRIM2, TRIM31, TRIM5, TRIO, TRPS1, TSKU, TSPAN1, TSR2, TTC39B, TTYH3, TYRO3, UBTD1, UHRF1, USP12, USP32, VDR, VEGFA, VPS26B, VPS53, WBP11, WDR45, WSB1, WWC2, XPC, YIPF2, YJEFN3, YLPM1, YPEL5, ZC3HAV1, ZFAND3, ZHX2, ZMYND8, ZNF175, ZNF418, ZNF592, ZNF609, ZNF655, ZNF69, ZNF75A, ZNF770, ZNF814, ZNF875, ZNRF3, ZXDC
Column: ncomms15657-s6.xlsx-Kennedy_et_al-Kennedy_et_al
Caption: Supplementary Data 5Kennedy et al. signature

Genes (521): ABR, ACTN4, ADAM28, ADIPOR2, AGO2, ANGPTL6, ANKS4B, ANP32A, ANXA4, AOPEP, APBB2, APOE, APOL1, APOL2, APOL6, ARCN1, ARHGAP12, ARHGAP26, ARHGAP4, ARHGAP8, ARHGEF1, ARHGEF2, ARL17A, ARL17B, ARRB2, ARRDC3, ARSD, ARSL, ASPH, ATL2, ATP2B4, ATP2C2, ATP5MC1, ATP6V0A1, AXIN2, B3GNT3, B4GALT5, BBS4, BCL9L, BICD1, BIRC6, BLCAP, BMP2, BMPR1A, BTBD3, BUB3, C1orf21, CACFD1, CALM3, CAMK1D, CAPN12, CAPS, CCN2, CCND2, CCSER1, CD177, CD200, CD93, CDC42BPG, CDC42SE2, CDHR1, CDK11A, CDK11B, CDK12, CDS2, CEACAM5, CEACAM6, CEP120, CEP152, CFB, CFTR, CHAF1A, CHD2, CHD3, CHID1, CLCF1, CLCN2, CLDN2, CLPTM1L, COL12A1, COMMD10, CORO1C, CPEB2, CPNE7, CREBL2, CSNK1A1, CTBP2, CTSD, CUL9, CXCL9, CYFIP2, CYP1B1, CYP3A5, DBT, DCLRE1C, DDX17, DDX27, DDX39B, DECR1, DEDD, DELE1, DESI1, DGAT1, DHRS11, DHX34, DLG3, DLG5, DNAH2, DNAJC10, DNAJC16, DOK3, DOT1L, DSP, DUOXA2, DYNC1H1, ECE1, EEA1, EEF2K, EFNA3, EFR3A, EGFR, EHBP1L1, EIF2S2, EIF3K, EIF4G3, ELOA, ELOVL5, EME2, EML2, EPHB4, ERF, ETNK1, EVPL, EWSR1, FA2H, FAM184B, FAM222B, FANCD2, FAT1, FBXO45, FCGBP, FGFBP1, FKBP10, FKBP8, FLCN, FLNB, FLT1, FNDC3B, FNIP1, FOXO3, FOXP4, FOXRED2, FRAT2, FRYL, FZR1, G3BP2, GABARAP, GALNT4, GALNT5, GBP1, GCC2, GFPT1, GGCX, GLB1, GLUL, GMDS, GNL1, GOLGA2, GOSR1, GPRC5A, GPT2, GRB7, GREM1, GRHL2, GRIN2D, GSTO2, GTF2F1, GTSE1, GUF1, H2AC14, H2AC19, H4C11, H4C12, HCN3, HELZ, HIF1A, HIP1R, HMGB1, HMGB3, HNRNPL, HOXB3, HOXB8, HSCB, HSPD1, ICAM1, ID2, IFIT3, IGF1, IGF2, IGF2R, IGFBP2, IGLL5, IL17RC, IL32, INO80, INPP4B, INSR, IQSEC1, IREB2, IRF6, ITGA6, ITPRID2, JUN, KANK1, KCNE3, KCNK1, KDELR3, KIAA0319L, KIAA1217, KIF21A, KIF24, KIFC2, KLF6, KLRC1, KLRC2, KRT17, KRT18, LARP1, LARP4B, LCN12, LCP1, LILRB2, LIMK2, LMNTD2, LMTK2, LRCH1, LRRC1, LRRC37A, LRRC37A2, LRRC37B, LRRC59, LRRFIP2, LYPLA1, MACC1, MACF1, MACROD1, MAPK1IP1L, MAST2, MAVS, MCUR1, MED1, MED12, MED28, MEF2A, MEX3A, MICA, MLPH, MMP1, MMP25, MORC3, MRPL23, MRPL52, MRPS10, MSX1, MTA2, MTRES1, MUC2, MUC3A, MUC6, MYO10, MYO1E, NAA50, NBN, NCAPD2, NCOR1, NDRG2, NDUFA13, NDUFAF6, NET1, NFIX, NHLRC3, NMD3, NOL8, NOTCH2, NPIPB15, NPIPB3, NR3C2, NR6A1, NRN1, NSD2, NSD3, NSRP1, NT5E, NUMB, NUP50, OAF, ODR4, OGA, OLFM4, OS9, OSBP, OXSR1, P2RY2, P4HB, PABPN1, PAG1, PARP14, PARP6, PCLO, PDPN, PEA15, PER1, PEX5, PHF21A, PHF3, PHLDA1, PICK1, PIGR, PKM, PLBD2, PLEKHG3, PLK4, PLXNA3, PLXNB2, PML, PNMA2, POLR2A, POLR2F, POLR3A, POSTN, PPARA, PPDPF, PPFIBP1, PPIF, PPP1R14C, PPP1R21, PPP2R2D, PPP3CA, PPP6R2, PRKAR2A, PRKDC, PRPF40A, PRPF8, PTBP3, PTK2, PTP4A1, PVR, QPRT, RAB11A, RABGAP1, RABIF, RALBP1, RAPH1, RASA1, RBBP4, RBM19, RBM47, RBM4B, RCL1, RERE, RGPD3, RGPD4, RGPD5, RHBDD1, RHOJ, RHOQ, RHOV, RMND5A, RNF123, RNF145, RNF213, RNF39, RNF43, RNF44, ROBO1, RSRC1, RTEL1, RUNX1, SACK1G, SAMD4B, SATB2, SCD, SCRN2, SDC4, SELENOP, SERPINE1, SESN2, SETMAR, SH3D19, SH3GLB1, SIGMAR1, SIK3, SINHCAF, SIPA1L3, SIRAL1, SLA, SLC11A2, SLC20A2, SLC26A6, SLC2A14, SLC2A3, SLC30A7, SLC35G4, SLC37A1, SLC39A14, SLC39A7, SLC6A6, SLCO4A1, SLK, SMARCA4, SMARCC1, SMARCD1, SMC4, SMC5, SMTN, SMURF1, SMURF2, SNAPC3, SND1, SNRPN, SNTB2, SNURF, SOD2, SORD, SP100, SPDYE2, SRGAP1, SSR1, SSR3, ST7L, STAT1, SULT1C2, SULT2B1, SVIL, SZT2, TAF15, TAOK2, TAPBP, TAX1BP1, TBK1, TBL1XR1, TCEAL4, TCF7L2, TCOF1, TEAD3, TEX10, TFAM, TFRC, THBD, THRA, TIA1, TICAM2, TICRR, TIMM22, TJP2, TLCD2, TLE5, TMED7, TMED7-TICAM2, TMEM184A, TMEM53, TMEM87A, TMEM97, TMPRSS4, TNFAIP8, TNFRSF10A, TNFRSF6B, TNIK, TNPO1, TNPO3, TNS1, TOM1L2, TPBG, TRABD2A, TRAPPC11, TRAPPC6A, TRIM2, TRIM31, TRIM5, TRIO, TRPS1, TSKU, TSPAN1, TSR2, TTC39B, TTYH3, TYRO3, UBTD1, UHRF1, USP12, USP32, VDR, VEGFA, VPS26B, VPS51, VPS53, WBP11, WDR45, WSB1, WWC2, XPC, YIPF2, YJEFN3, YLPM1, YPEL5, ZC3HAV1, ZFAND3, ZHX2, ZMYND8, ZNF175, ZNF418, ZNF592, ZNF609, ZNF655, ZNF69, ZNF75A, ZNF770, ZNF814, ZNF875, ZNRF3, ZXDC
Column: ncomms15657-s6.xlsx-Kennedy_et_al-Unnamed_2
Caption: Supplementary Data 5Kennedy et al. signature

Genes (506): ABR, ACTN4, ADAM28, ADIPOR2, AGO2, ANGPTL6, ANKS4B, ANP32A, ANXA4, AOPEP, APBB2, APOE, APOL1, APOL2, APOL6, ARCN1, ARHGAP12, ARHGAP26, ARHGAP4, ARHGAP8, ARHGEF1, ARHGEF2, ARL17A, ARL17B, ARRB2, ARRDC3, ARSD, ARSL, ASPH, ATL2, ATP2B4, ATP2C2, ATP5MC1, ATP6V0A1, AXIN2, B3GNT3, B4GALT5, BBS4, BCL9L, BICD1, BIRC6, BLCAP, BMP2, BMPR1A, BTBD3, BUB3, C1orf21, CACFD1, CALM3, CAMK1D, CAPN12, CAPS, CCN2, CCND2, CCSER1, CD177, CD200, CD93, CDC42SE2, CDHR1, CDK11A, CDK11B, CDK12, CDS2, CEACAM5, CEACAM6, CEP120, CEP152, CFB, CFTR, CHAF1A, CHD2, CHD3, CHID1, CLCF1, CLCN2, CLDN2, CLPTM1L, COL12A1, COMMD10, CORO1C, CPEB2, CPNE7, CREBL2, CSNK1A1, CTBP2, CTSD, CUL9, CXCL9, CYFIP2, CYP1B1, CYP3A5, DBT, DCLRE1C, DDX17, DDX27, DDX39B, DECR1, DEDD, DELE1, DESI1, DGAT1, DHRS11, DHX34, DLG3, DLG5, DNAH2, DNAJC10, DNAJC16, DOK3, DOT1L, DSP, DUOXA2, DYNC1H1, ECE1, EEA1, EEF2K, EFNA3, EFR3A, EGFR, EHBP1L1, EIF2S2, EIF3K, EIF4G3, ELOA, ELOVL5, EML2, EPHB4, ERF, ETNK1, EVPL, EWSR1, FA2H, FAM184B, FAM222B, FANCD2, FAT1, FBXO45, FCGBP, FGFBP1, FKBP10, FKBP8, FLCN, FLNB, FNDC3B, FNIP1, FOXO3, FOXP4, FOXRED2, FRAT2, FRYL, FZR1, G3BP2, GABARAP, GALNT4, GALNT5, GBP1, GCC2, GFPT1, GGCX, GLB1, GLUL, GMDS, GNL1, GOLGA2, GOSR1, GPRC5A, GPT2, GRB7, GREM1, GRHL2, GRIN2D, GSTO2, GTF2F1, GTSE1, GUF1, H2AC14, H2AC19, H4C11, HCN3, HELZ, HIF1A, HIP1R, HMGB1, HMGB3, HNRNPL, HOXB3, HOXB8, HSCB, HSPD1, ICAM1, ID2, IFIT3, IGF1, IGF2, IGF2R, IGFBP2, IL17RC, IL32, INO80, INPP4B, INSR, IQSEC1, IREB2, IRF6, ITGA6, ITPRID2, JUN, KANK1, KCNE3, KCNK1, KDELR3, KIAA0319L, KIAA1217, KIF21A, KIF24, KIFC2, KLF6, KLRC2, KRT17, KRT18, LARP1, LARP4B, LCN12, LCP1, LILRB2, LIMK2, LMTK2, LRCH1, LRRC1, LRRC37A, LRRC37A2, LRRC37B, LRRC59, LRRFIP2, LYPLA1, MACC1, MACF1, MACROD1, MAPK1IP1L, MAST2, MAVS, MCUR1, MED1, MED12, MED28, MEF2A, MEX3A, MICA, MLPH, MMP1, MMP25, MORC3, MRPL23, MRPL52, MRPS10, MSX1, MTA2, MTRES1, MUC2, MUC3A, MUC6, MYO10, MYO1E, NAA50, NBN, NCAPD2, NCOR1, NDRG2, NDUFA13, NDUFAF6, NET1, NFIX, NHLRC3, NMD3, NOL8, NOTCH2, NPIPB15, NPIPB3, NR3C2, NR6A1, NRN1, NSD2, NSD3, NSRP1, NT5E, NUMB, NUP50, OAF, ODR4, OGA, OLFM4, OS9, OSBP, OXSR1, P2RY2, P4HB, PABPN1, PAG1, PARP14, PARP6, PCLO, PDPN, PEA15, PER1, PEX5, PHF21A, PHF3, PHLDA1, PICK1, PIGR, PKM, PLBD2, PLEKHG3, PLK4, PLXNA3, PLXNB2, PML, PNMA2, POLR2A, POLR2F, POLR3A, POSTN, PPARA, PPDPF, PPFIBP1, PPIF, PPP1R14C, PPP1R21, PPP2R2D, PPP3CA, PPP6R2, PRKAR2A, PRKDC, PRPF40A, PRPF8, PTBP3, PTK2, PTP4A1, PVR, QPRT, RAB11A, RABGAP1, RABIF, RALBP1, RAPH1, RASA1, RBBP4, RBM19, RBM47, RBM4B, RCL1, RERE, RGPD3, RGPD5, RHBDD1, RHOJ, RHOQ, RHOV, RMND5A, RNF123, RNF145, RNF213, RNF39, RNF43, RNF44, ROBO1, RSRC1, RTEL1, RUNX1, SACK1G, SAMD4B, SATB2, SCD, SCRN2, SDC4, SELENOP, SERPINE1, SESN2, SETMAR, SH3D19, SH3GLB1, SIGMAR1, SIK3, SINHCAF, SIPA1L3, SIRAL1, SLA, SLC11A2, SLC20A2, SLC26A6, SLC2A3, SLC30A7, SLC37A1, SLC39A14, SLC39A7, SLC6A6, SLCO4A1, SLK, SMARCA4, SMARCC1, SMARCD1, SMC4, SMC5, SMTN, SMURF1, SMURF2, SNAPC3, SND1, SNRPN, SNTB2, SOD2, SORD, SP100, SPDYE2, SRGAP1, SSR1, SSR3, ST7L, STAT1, SULT1C2, SULT2B1, SVIL, SZT2, TAF15, TAOK2, TAPBP, TAX1BP1, TBK1, TBL1XR1, TCEAL4, TCF7L2, TCOF1, TEAD3, TEX10, TFAM, TFRC, THBD, THRA, TIA1, TICAM2, TICRR, TIMM22, TJP2, TLE5, TMED7, TMEM184A, TMEM53, TMEM87A, TMEM97, TMPRSS4, TNFAIP8, TNFRSF10A, TNFRSF6B, TNIK, TNPO1, TNPO3, TNS1, TOM1L2, TPBG, TRABD2A, TRAPPC11, TRAPPC6A, TRIM2, TRIM31, TRIM5, TRIO, TRPS1, TSKU, TSPAN1, TSR2, TTC39B, TTYH3, TYRO3, UBTD1, UHRF1, USP12, USP32, VDR, VEGFA, VPS26B, VPS51, VPS53, WBP11, WDR45, WSB1, WWC2, XPC, YIPF2, YLPM1, YPEL5, ZC3HAV1, ZFAND3, ZHX2, ZMYND8, ZNF175, ZNF418, ZNF592, ZNF609, ZNF655, ZNF75A, ZNF770, ZNF814, ZNF875, ZNRF3, ZXDC
Column: ncomms15657-s6.xlsx-Kennedy_et_al-Unnamed_4
Caption: Supplementary Data 5Kennedy et al. signature

Genes (15): CDC42BPG, EME2, FLT1, H4C12, IGLL5, KLRC1, LMNTD2, RGPD4, SLC2A14, SLC35G4, SNURF, TLCD2, TMED7-TICAM2, YJEFN3, ZNF69
Column: ncomms15657-s6.xlsx-Kennedy_et_al-Unnamed_6
Caption: Supplementary Data 5Kennedy et al. signature

Paper: PMC5460026 (part 2 of 2)
